Paper: PMC13643114
Gene lists read by software from the paper's tables and supplementary files (Rummagene). Names were converted to human gene symbols, whatever the organism studied; row order is not kept.

Column: ADVS-9999-e77911-s004.docx-0-Gene
Genes (6): ALPL, BGLAP, PECAM1, PTH1R, RUNX2, SPP1
